Paper: PMC12056056
Gene lists read by software from the paper's tables and supplementary files (Rummagene). Names were converted to human gene symbols, whatever the organism studied; row order is not kept.

Column: 41421_2025_795_MOESM2_ESM.xlsx-Supplementary_Table_S3-Unnamed_9
Genes (65): ETV5, NUSAP1, PRF1, TRMU, ESYT1, RUNX3, PIN1, RNF7, MTRFR, ANKRD49, HYCC1, RNF4, KAT6B, SWSAP1, SIN3A, MACO1, BMAL1, PRPF40A, DTHD1, KPNB1, KPNA4, FER, SCOC, ATF2, FNIP1, CARS1, CENPX, CRYZL1, TMEM60, RECQL, DNAJB1, SPRYD3, KDM3A, PPP6R3, SERINC5, ZNF267, TNIP2, ERG28, NMRAL1, NDUFS8, USP1, DRC3, NGDN, COQ8B, MAP3K3, MED19, CAB39L, TMEM94, IFT27, MXD1, TTF2, TNRC6B, HNRNPL, NEU1, CAMTA1, BORCS6, R3HDM1, NAT9, BORA, PABPN1, HMGCS1, RPUSD3, RPS6KA2, H2AZ1, RAB5B

Column: 41421_2025_795_MOESM2_ESM.xlsx-Supplementary_Table_S4-Unnamed_9
Genes (1608): TIFAB, FBXO17, M1AP, NEUROD2, CTSB, THBS2, PACSIN1, ZNF34, DOCK9, JCAD, PDGFA, CCDC181, KIF25, GNG12, CCDC177, GRIK4, GJA3, AKAP10, C11orf21, RAB11FIP4, CAPN9, CREB3L1, ZNF710, ZNF564, CALCRL, PLEK2, GFRA4, HJV, SIGIRR, HMSD, OLFM3, R3HCC1, TFG, FOXL2NB, STMND1, KLK7, IGLON5, GPR68, EGLN1, SPRTN, PMAIP1, NXPH2, RNF175, PLA2G4E, IL33R, HIGD1A, KIF12, PSMA8, MRPS23, IQSEC3, LZTS3, FNDC5, DUOXA2, FRRS1, ADRA2C, CHST15, COLEC12, MYBPC1, ZNF239, CHRM1, RGCC, EMC10, SHISA6, PRDM1, SHKBP1, RCN3, MYOG, NAPSA, COX4I2, WIPF3, IL1R2, CBLB, ZNF32, HDIP1, LOXL2, SKAP1, CFD, TBC1D12, C11orf91, VAX2, KRT27, GRHL1, RAMP3, HSPB6, FAM228A, AP1S1, TGIF1, GFY, SERTM1, NPPC, PRSS21, ARHGEF25, LRRN4CL, SPIDR, PDE1B, CIMIP6, LRRC71, NDFIP2, TMEM72, DENND2A, QNG1, CLEC14A, SPTY2D1, TMPRSS6, TMEM190, PAQR5, PRSS16, C16orf78, CCDC158, PDIK1L, UPK3A, ADAMTS2, ARMC3, ACTC1, ASPN, C1QL4, ADARB2, GLIPR1L2, CALCB, PRSS50, UBAC1, ARL14EPL, NUP42, PLBD1, C3, WNT6, LCORL, RILPL1, RACGAP1, STXBP5, ZBTB12, CKM, MAPK8, MCM10, NBPF3, F11, HAPSTR1, RBM17, GAS2L3, AQP6, PANX2, KLHL35, PPP1R13L, PRKAR2A, KIF1C, IZUMO1, PAPOLB, CCDC197, TMEM229A, KCNQ1, ARHGEF26, TIPE3, PDE6B, PEX10, NEURL3, VAMP3, CRIP2, NKX2-5, SP6, ETHE1, ASB7, SEPTIN5, FOXI2, CHRNG, MT1M, PDE8A, GP1BA, TBPL2, PPFIA4, TMEM247, FAM107A, ROPN1, TEX14, OLFML2B, GARIN1A, LRRC34, TYMP, FGFR3, CYB5B, SLC4A9, PPFIA3, PRR35, PADI2, HSF4, SLC19A1, KCNJ3, DUSP4, KLK6, HASPIN, TMEM210, CDH16, B3GLCT, ITM2C, PPP1R1B, B3GALT1, OR1F1, SHROOM3, EFNA1, GJD3, INSM1, MCAM, UGGT2, SLC15A3, IRX1, PRSS36, RBMXL1, SFMBT1, BEST2, TNK1, LRMDA, LHX6, HLA-DQB1, ADCY9, CBFA2T3, SLC37A2, LRRFIP1, EXT1, EIF3D, MPV17L2, SPMAP1, APTX, TACR2, APBA1, CCN1, GJA10, APBB2, MKRN2, CUEDC1, ASPDH, VSX2, COTL1, SIRT7, EGFR, CDC14B, RBPJL, CD40, NRIP2, GATA2, POMP, HS6ST3, SLC29A2, CCDC144A, CABCOCO1, CRHR1, CPN1, RAD54B, CDKL4, TMEM278, TBC1D31, GCSAML, SLC52A3, ZFYVE28, ACTRT2, SLC6A13, MATN2, PRR23B, CYP2A13, ZNF23, SHTN1, GLTPD2, FBXO27, PIMREG, PLEKHA4, ZNF316, CKB, CCKBR, GAPDHS, COL11A2, GUCA2B, HORMAD2, VOPP1, PDGFRA, SLC9A3, STOX2, TASP1, HAND1, ZACN, SPTLC2, CCDC150, P2RX5, IL17REL, CERS3, DIXDC1, PLXDC2, SPAG6, ZNF57, ZNF366, BMPR1B, MYORG, RNF223, EPB41L1, TBC1D1, C8orf82, DNAJA4, LHFPL2, BCL2L10, FAM131C, PARP4, BAIAP3, CACNA2D4, PTN, FGFRL1, C19orf81, UXS1, NOTO, C1QL1, ALDH1A3, SHH, ESRP2, MATK, ZBTB32, PLPP2, IGDCC3, ARHGAP18, FAM171A2, TCF25, NT5C1B, FANCD2OS, KIAA0040, AMN, F7, ESRRB, TRIM9, OSR2, GJB3, BAG3, IQANK1, MED13L, CAVIN4, AHNAK, ACOXL, RAB40C, CLDN25, KDR, KLK13, TMPRSS12, IGFBP7, KLF13, DLGAP4, FAM110D, SHISA8, GUK1, PNMT, ZNF575, BRF1, HSD17B3, NDUFS6, METRNL, PGLYRP1, CEACAM5, YPEL2, SHCBP1, KCNJ18, FGF7, SMPD1, PSMD6, TSLIG1, B3GALT6, ADORA2B, CORO2B, CD6, MXI1, GRID1, KRAS, ZNF746, KDELR3, LYPD5, SF3B5, ZNF518B, MTERF1, CD1D, ALPP, MRAP2, PLEKHB1, SHD, PTGDS, CFAP157, USP43, KLC3, GAL3ST2, GAS2, DARS1, AMZ1, GRTP1, MMP17, ALCAM, PTPRO, WNT10A, SSB, NEURL1, CLIC3, HOXA5, OSMR, PCGF3, NCCRP1, SLC11A1, ASPHD1, RUNDC3A, IGSF9B, IFITM1, TRIM31, SEC14L6, IDUA, TMEM232, PRAG1, TRIM40, MET, HELT, CFAP69, RHCG, KRT84, ULBP3, CMKLR1, KRT3, ULK2, IRS2, CLPSL1, SYNDIG1, RNF182, TNFSF9, VSTM4, WNT16, ARHGEF16, KIF5C, ANK2, COMP, SNAP23, SYCP1, LANCL2, ZNF154, CEBPD, MYO1C, ALX4, ETV4, B3GNT3, NT5C1B-RDH14, AQP3, CCDC33, CITED4, GPRC5A, CCNI2, MEIKIN, CCDC78, ANKRD33, HSPA1B, PRSS23, NGF, INSIG2, COL9A3, VWA3B, MAPK15, VMO1, POTEA, HSPB2, SLC67A1, FAIM2, HLA-DQB2, ADORA2A, ANK1, ACOT2, C8orf58, FILIP1, SMIM45, TMEM119, ABCG4, PGAM2, RASGRP1, FXYD4, LCK, MMP3, REEP6, SLC2A1, OR2M5, MAP1LC3C, WNT7A, FRMD5, PRPH2, CRHR2, ALDH1L2, ANKMY2, SCUBE3, C10orf53, GNA14, RFC2, INHBB, MT1A, PKD2L1, PURA, GRB10, GPD1, RASGEF1A, KRT8, SRMS, OCA2, SETDB1, RNF39, HLA-DRB5, UCN3, ATF3, EMP2, NUP58, LOC102723475, BSND, NBEA, ZSCAN2, CALY, KDF1, SHISA2, PON3, ACTR3B, DEF8, TSKS, TRADD, TACR3, CHD6, CNNM2, DAOA, TRAPPC11, RIPK1, DISC1, EDN2, ALX3, AHCTF1, DPH1, TMEM176B, COLGALT1, ADAM33, SOX9, PCDHGC3, BHMT, RASIP1, B3GNT9, SALL3, ZFP90, C11orf96, HLA-DPB1, CLDN14, C3orf52, ETV3, NMUR1, COL16A1, IFI30, SERPINC1, HLA-DQA1, BTBD17, LMNTD2, STMN1, HLA-G, MKI67, LMO1, GPR45, FAM161A, CLCF1, CYP4F22, NRXN1, ARHGEF15, POU3F1, CD164L2, TPBGL, NES, ERVV-2, CFB, RBM46, NMRAL1, EXOC3L4, NKX6-3, GRIN2D, AANAT, PRTN3, SIX5, MAP3K6, CILP2, CNP, CACNG6, HMOX2, INSRR, ZNF496, KDM4C, KANSL3, FSCN2, CR1L, MIEF1, KLHDC7B, ARL4A, BLMH, PDE10A, TMEM171, HR, ARHGAP22, FIGN, TCL1A, SPRING1, USP29, WNT7B, PDIA2, EXD3, JHY, SLC47A2, MUCL3, COL9A1, MATN4, HSPB1, GORASP2, SPON1, CD177, TTC24, TERF2, SMARCAL1, HOGA1, ZNF256, MYO18A, ZNF678, SPACA1, ACADS, CDH23, B4GALNT1, EFNA2, MYBPH, AAAS, C2orf81, NRXN2, RGPD3, BHMT2, SLC8A3, ITGB7, ITGB2, CLPTM1L, BTBD8, ZFHX3, ZNF512B, UBE2L3, ZNF287, KCNE1, TBC1D28, MANEAL, ZNF428, PRSS41, FIS1, PLA2G4C, CYP2U1, TCF20, COBL, HLA-C, ME1, PPY, TOX, DNAH5, FAM222A, DAB2IP, F10, GTF2A1L, PIP5K1A, AZIN2, KLK2, BCL7C, PKHD1L1, ZSCAN10, TMEM121, PRG3, EPHA10, HACE1, ZNF354A, DMRTB1, BIRC3, RPS6KL1, GAP43, CHD5, LIMS1, ZNF551, ACVR1C, CSNK1E, FBXO47, TRANK1, GPX6, TCAP, RHBDL1, RET, RP1, VWA5B1, RHBG, PLPP4, ADAM19, ZNF385C, SOD3, FAM184B, PRSS22, HNRNPH1, TRAPPC5, DUSP5, CD2, EZR, ZBTB20, TLR5, AMOTL2, BDNF, RYBP, CRLF1, RASSF2, ACTG1, WTIP, TBR1, HTR1F, KCNQ4, CRTAC1, TAC4, RTN4RL2, MRPL15, SAPCD1, SERP2, ARRDC2, ATP1A1, CGA, TET3, FKBP10, SMAD2, NTN3, SNAPC2, UBE2E1, GLB1L, MEGF8, UNC45A, IL11, GFPT2, DCDC2, FBLN7, AHRR, PEX5L, KCNH2, GTPBP3, CTNNBL1, MCUR1, P2RY6, UTF1, DUSP8, THRA, KRABD3, OPA3, GPX5, RCN1, PDLIM4, CREBBP, C1GALT1C1L, CCNO, PKP1, APBA2, C19orf84, ECEL1, SLC25A52, SHROOM1, ZNF208, TNFRSF25, RCBTB1, ZDHHC8, SALL1, CCDC180, ZBTB10, CBLC, DDX18, RBM28, DGKQ, PRSS56, BNC1, SPATA31G1, ATP8B3, HHIPL2, FOXC1, FGF18, KLC2, RHOD, CLEC11A, ABHD12B, MRPL55, CNTN1, NRP1, DGCR6L, CHD7, RBFOX1, UBE2J2, SOCS1, GANC, SFTPC, OR10K1, TTC39A, EPHA8, CHRNA1, ANGPTL2, MRPL33, SLC16A3, ADD3, PDZD7, ROBO3, RFX2, MLXIPL, MAP3K12, PF4V1, FAM89A, ZBTB49, PPEF2, SCG5, RASAL2, CSPG4, PBX4, ZNF835, GALP, ZNF268, IGFBP4, DCHS1, ERLN, ARHGAP25, ZNF485, DMBX1, CDX2, KLF10, GP9, IER5L, MUC20, CHAC1, LINGO3, XYLT2, PNMA8B, MAN1C1, NEK2, MAPK8IP1, CACNA1D, PPM1N, NXNL2, PRRC1, OR9Q1, EDARADD, IL17RD, PTPRJ, CAMK1G, PPP1R2B, TPH1, PANK4, ADAMTSL5, CHST1, HS3ST6, DRGX, SLC2A2, ZPLD1, PPP1R36, SLC17A7, SMOC1, GLRB, SRRM3, ZNF184, CAPS2, THRB, REST, KBTBD12, ADSS1, GPR146, CERS2, TEKT4, WNT3, CETP, SPTBN4, GON7, ERCC6L2, SLC30A10, MAFA, PRR36, TRIM7, ATP6V1E2, ENTPD7, KIF1A, TMEM61, ARHGAP40, ABR, PHKG1, ZP3, PDE1C, FADD, DRC1, PLEKHG5, NOL3, SMARCD3, CHAT, GJB2, RAB35, FIBIN, PNPT1, MT1B, DBNDD2, CD83, LMX1B, BCL11B, CCDC8, SMPD3, KRT7, CHCT1, RPL31, ABHD5, TRIM10, LRCH1, FAM8A1, CLMN, APC2, GLI2, ICE1, NARS2, ZNF814, RCOR2, HAPLN4, MX2, NKAPL, ABTB2, BMP1, GCFC2, LRCOL1, PRTG, AQP2, GABRA5, FAM50B, JARID2, FFAR4, SHANK1, NTMT1, CRISPLD2, CLSTN1, PRICKLE2, OXGR1, PDP2, SNX9, CRYGN, RTKN, ABT1, MRO, KAZALD1, ZNF232, KLF6, TP53I11, NLRP7, H1-10, CDH26, ZNF813, NGB, LRRC27, ANKRD29, TOM1L1, EPOP, KCP, COL7A1, BIN1, STK10, LPIN3, POM121L12, NFIA, DBNDD1, PKLR, KIAA0408, RUFY4, SFSWAP, PAX8, CNRIP1, TEX101, FAAP20, KIF19, GPR156, RASD2, SLC51A, ATP6V1C2, SLC16A8, INPP5A, KIF17, PTPN18, NBEAL1, NDRG2, CASZ1, TCERG1L, DNMT3L, APOBEC1, HUNK, PLAAT5, COX4I1, SH3PXD2B, RIOK1, PSMB2, CCDC178, PPL, APPL2, CCDC83, AGBL4, EN2, CFAP73, KCNG1, WFDC1, SDK1, LOXL4, MUC4, RASGEF1C, NSMCE3, KLK1, NLRP6, CDC16, PLEKHH2, CLMB, KCNK10, SEMA4B, ADAM30, LRRC58, SEC61G, ID3, RND2, PPFIBP2, NKAIN4, KCNF1, GCC2, SDC4, PLAUR, TCL1B, SEC16B, NLGN2, BARX2, CTSF, ERBB2, FBRSL1, LRRC4B, CFAP45, CALCOCO1, ERCC2, LY6G5C, RPL13, STRA6, SYT3, MEF2A, AK1, KRT81, EFNB2, TXN2, INSYN1, A3GALT2, FXYD1, ZNF579, CACNG7, SLC15A4, ALKAL2, ARHGEF4, GPR62, SLC2A13, C1orf141, SIRT5, HOXB3, TMEM115, CLEC3B, KLF15, DDX43, NRARP, DOC2A, NPTX2, WDR72, CD248, MAN2B1, UNCX, ZNF541, GLT8D2, TMC4, ACSF3, C5orf52, LGMN, WDR59, BEAN1, PIK3CD, TBX1, OS9, SPON2, ZNF423, MLNR, KCNH3, GSC, SLC6A20, DDO, WAPL, ZNF273, MUC21, SOCS3, GALNT9, SLC27A6, WDR88, SIGLEC15, SPMIP3, SLC38A11, CFHR4, C6orf52, DNAJB13, NTF3, DMKN, HPF1, TRPM4, SMKR1, KICS2, ATG9B, EML1, SMIM43, FREY1, DSCAML1, CELF3, KCNMB3, TMEM178A, ZMYM1, MCTP1, ADAP1, SOX17, ADAMTS20, SQLE, SMARCD1, RBP4, ATG4C, SFTPD, DMTN, GSE1, POGLUT3, COX19, FZD9, C17orf107, SEMA6C, RASAL3, ASAH2, EPS8L1, PPP1R27, KIAA1614, RSPH14, MAL, GLRX3, SPRY2, VPS37B, FAT1, RGR, NXPH4, PLIN5, LRP3, TTYH1, MMP21, GDNF, ADGRB1, ZFAND4, MX1, REM2, MEGF10, FGF20, RRAD, OR6S1, CLDN23, MTCL2, TIMP4, KCNA3, PTCHD3, RGL3, NANOS2, RFPL2, C12orf56, EML2, GPA33, GAB1, PTPN2, KCNA1, MS4A15, SEC14L4, RAB3B, SPACA9, TINAGL1, MACF1, PARD6B, ABHD11, KLHDC8A, PTMS, GSTM4, FANCI, ADIRF, MPP3, KCNK5, GLIS3, INHBE, HSBP1L1, ARHGAP10, COX14, SLC12A4, CXXC1, SPIRE2, TLE2, TEX35, KLHL8, PI16, INSL3, FAM187B, SRCIN1, PLCH1, DPEP3, ADRB1, CRYBG2, LYPD3, MGMT, DMPK, ASIC4, CNMD, ZNF878, KCNMB2, ARID1B, RAB19, MOGAT3, PAPPA2, ZNF236, PLEC, SCAND3, CXXC5, VSIG10L, C10orf105, HLA-DRB1, NEUROD6, ATAD2B, OCLN, FBXO38, WSCD1, URI1, MALL, CFAP184, NDRG4, WWTR1, ATG5, IER5, SDC1, DCSTAMP, EPAS1, SERPINB8, SIL1, ZNF777, ARHGEF3, HOXA2, MRPL58, CPEB1, LY6K, STEAP2, NFATC2, CADM3, CUZD1, TEX2, TLR3, PRR23A, HRH3, PREP, TNR, TRIML1, EBF4, RPLP1, KCNS2, CYP2D7, FBXO44, FLRT2, ZFAND2A, MMP10, INCENP, SFTA2, CHRNB1, CD53, TNFSF14, TRPM2, DEGS2, ZNF764, ZNF418, TSHR, LRRN4, PPP4R3A, GAB4, PRR29, CHD4, COPS9, GALR3, THNSL2, SHISAL1, ETV2, DDR1, IRX6, C1QTNF9, BTN3A2, CFAP100, IL31RA, ADCY3, ANXA2R, IMPACT, IFITM5, ASAP2, NMB, PSD2, RFPL4B, TNXB, BAHD1, DESI2, WDR27, NRDE2, CPXM2, LRTM2, SYNE1, SLTM, CHN2, EIF2D, TCF3, ABCB4, KSR2, ACSF2, PAQR9, IER2, UCP1, CAMTA1, NOM1, ALOX15B, CCDC125, PXDNL, HSP90AB1, COL8A2, HELZ2, AGPAT2, UPP1, MGARP, KANK4, FGF2, LGI3, NIPA2, RPTN, C1QB, IRAK1BP1, PIP5KL1, RGMA, ADGRL3, TP73, DTX1, BICRA, KNDC1, GPR132, VAV3, SLC68A1, UTP6, PROC, TUBA3E, ZNF703, PAMR1, POGZ, C17orf58, ZC2HC1C, DPP10, BACH1, LYZL1, C11orf97, SHC2, MAB21L1, RAB5C, CCM2L, OCSTAMP, ZNF521, ERBB3, LRRC15, TOB1, DNAH6, PGBD5, NHLH2, MTCL3, ADCY8, ATP12A, SLFN12L, NPFFR2, ZSCAN23, NR5A1, IZUMO2, ELK3, RNF130, CPXM1, APBB1IP, APCDD1, USH1C, SLC9B1, HLCS, CCN2, TIMP3, BCAR1, EML6, KCNA6, PLD4, RTBDN, DFFB, GRWD1, GNG13, STX12, HADHA, KRT72, GPM6A, GJB4, BMP2, ZNF7, ALPG, ACTA1, RHOU, ADGRG7, AHSP, PPT2, NHP2, CNGA3, MNX1, TAFA3, SOX30, PXDN, NUB1, TRPM3, RGPD8, LMNA, GADD45B, TRABD, ROR1, BCAN, VWF, SH3GL3, ARGLU1, CRIPT, P4HA3, CCSAP, MOS, TRAPPC9, NODAL, ALPI, LIN54, FHIP2A, TMEM237, RHBDL3, FOXR1, KIRREL2, TFEB, RASGRF1, CLPSL2, TCEA3, CHST5, IRAG1, SYBU, NEK9, FRMD1, VXN, KLK8, TPD52L1, KCNJ8, PRDM7, ITPKB, FAM174B, MRPS25, UBE2E3, KCNAB2, AGR3, CDKN1C, ACTL9, OPCML, WDR24, ANKRD2, CBX8, CFTR, CD247, RRP1, SRPRB, ENTPD2, DNAAF11, GNPDA1, SIX3, DNAH1, MAP3K7CL, KRT83, IER3, LHFPL7, SCD, GPR3, NTN5, SLC22A3, FGF3, LYPD6, MARCKSL1, CYP26B1, TNS2, OCIAD2, POLR3H, MAPK10, PDE11A, TRPM5, TNNC2, MYO3A, LRRC8E, PRTFDC1, PAPOLA, UBE2I, ARSJ, UMOD, ZNF706, RAD50, SRXN1, C7orf25, APOB, RD3, ESYT3, RHOBTB1, CFAP251, CRH, HTR6, KLHL30, BIRC7, ZNF732, TTC7B, NEUROG1, MPP4, C3orf62, EBF1, ICAM5, FRRS1L, KMT5B, ANKRD9, CELA1, RNF180, KCNA5, PRRT1, PGLYRP2, ATP5MJ, XPO6, P2RX2, CPSF2, ECE2, RANBP17, C14orf180, PCOLCE, AGAP6, ALOXE3, SORD, IL27, FHL2, KLHL29, MAL2, CCDC89, GALNTL6, EDDM3A, ZNF514, H4C16, TRPA1, ZNF250, NXPH3, ZBED6, CIDEA, ACKR3, FOXS1, RAB11FIP5, PTPRCAP, POU2AF3, SBSPON, OTOP3, PTGDR, FEM1A, SIK1, VMA22, MAPK8IP2, DUOX1, KRTAP5-5, IP6K3, TMEM263, MMP1, NOL12, FGG, TRIM15, MYH14, AKAP12, WSB1, PLK4, ERGIC1, HEYL, MYO7A, SLC35F3, TPPP3, ITGB4, NPAS3, RNPS1, KCNJ1, NR4A1, ZNF536, LRFN2, ELAVL4, MATN3, TCF7, SLC13A5, EMILIN3, GPR52, LRPAP1, AXIN2, ATP4A, SCD5, LRIT1, C8G, MAN2B2, TNFRSF11A, CYP46A1, GOLGA8J, NNMT, ADAMTS14, C16orf82, PIK3R4, IL36R, TMEM225B, TIPE1, KIF5A, DLX4, TTL, EVX1, PSMG4, PLCD1, CD160, C5orf63, TMEM181, ITGA2B, NFIX

Column: 41421_2025_795_MOESM2_ESM.xlsx-Supplementary_Table_S8-Unnamed_9
Genes (902): CHST15, SPON1, CSPG5, SCARB1, TRA2B, IL19, IL36R, RASGRP1, MNX1, CHRNB1, ASPDH, WNT16, HOXB1, PRDM1, THRB, PEX11G, MRPL15, GSE1, GJA10, WNT3, ESRRB, FLRT2, HLA-C, NEURL3, STRA6, DAB2IP, CTPS1, EPB41L1, SRRM4, CETP, KANK3, ESYT3, MBNL1, SFMBT1, MXI1, ASPG, MOB3C, POGZ, ABCG4, RFX2, JHY, WSCD1, MAPK10, ZNF543, NKX6-1, PPEF2, CCR2, FAM228A, PLXNB1, ULBP3, GJD3, CA3, ARHGEF25, CCN1, C1orf141, MORN4, CLRN3, SGMS2, KCNA3, SFTPD, ATG4C, ITPKB, KLHL35, CABP7, TRAPPC11, SCAND3, PAPSS2, LINGO3, NTMT1, ACTG1, VXN, C11orf21, C17orf107, ANK1, VEZF1, TRABD, CD247, CIMAP3, CCDC150, SRCIN1, KNDC1, ZNF415, C3orf52, FOXR1, TOM1L1, SORD, RAP1A, STMND1, EGLN1, IL33R, TEX30, SMARCC2, CYP26B1, RBM28, OCLN, ZNF34, OR1F1, CCDC181, LIX1L, EPS8L1, CPXM2, KIAA0040, CUX1, ARHGEF16, DLGAP4, KIF2C, SCML4, FKBP10, MUCL3, RAB11FIP4, EBF1, SMOC1, C1QL4, CBX8, PXDN, FGF8, LMX1B, ZNF541, PIK3C2B, GLB1L, DDAH1, TMEM121, NGDN, APBA2, GALP, TBPL2, NAT16, KLC3, CBLC, COL7A1, HIGD1A, SLC27A3, THBS4, KCNJ1, CDKAL1, SLC8A3, CFAP221, RNF39, HMGCS1, MAPK15, NXPH3, MESP1, PLPP2, DIXDC1, C7orf25, EIF3E, CYP2D7, GAS2, SLC17A3, CITED4, C2orf81, UNKL, NOM1, ISM1, RUFY1, SQLE, ELAVL4, HLA-G, FBXO44, MT1M, IGLON5, ABLIM3, CRYBG2, HYCC1, MX2, CAB39L, DPEP3, CNNM2, MAP1S, WIPF3, ALPI, EIF2D, KRABD3, KLK1, TCL1A, HS6ST1, KCNJ3, HADHA, SLC17A7, KIF19, RRAGC, PML, KCNE1, TCEA3, C12orf56, ZNF7, CHST5, DPP10, LIMS1, ADAM11, PKP1, RPL26L1, EMC10, PXDNL, ARHGAP18, DMTN, RAB40C, PPP1R13L, SLC19A1, ZNF732, RAB5C, RASGEF1A, GALR3, TPH1, KIAA0232, CFB, VAMP3, ZNF268, ACTRT2, TTC7B, LTO1, MAL2, ZNF521, ADAMTS2, ZNF678, LDLR, CACNG6, CMIP, PTPRJ, TMEM86A, NUP58, OXGR1, VMA22, MARCKSL1, C11orf58, DDX43, GCNT3, UBE2E3, THNSL2, FERMT2, SOX9, SF3B5, CALCB, CDC42EP4, HLA-DRA, ASPN, RNFT2, ATAD2B, ZNF551, IL31RA, PRF1, GAB4, CAMK2D, SLC26A8, TSPYL5, TYMP, GIMD1, RUNX3, RGS13, TMEM176B, AACS, LHFPL7, L3MBTL1, RPS15, ERP27, HLA-DQB2, CDC42EP2, SLC16A8, POLR3H, ZNF440, SPMAP1, PTMS, LRMDA, NDFIP1, SYBU, KLHL8, COL9A1, RFPL4B, SLC38A2, MYO3A, LHX6, PBX4, KLF9, RNF223, TMEM229A, CRIPT, DNAJB13, CNOT3, OTOP3, DPH1, PKLR, ICAM5, KCNMB2, ZNF518B, TMEM132D, DNAH5, MS4A15, PON3, RILPL1, SERP2, TRAM2, GAB1, TEX2, SIRT5, DENND2A, ERCC6L2, DIP2A, GRM4, POU6F1, TNFSF14, ADORA2B, RPUSD3, DNAJC5B, SMIM45, ZNF750, NEFM, SCAMP5, LRP4, ZNF878, IRX2, HLA-DMA, ERLN, KCP, BMPR1B, KCNG1, TRIM9, M1AP, CHML, MYOG, DCDC2, COX14, NXPH4, RPL31, SLC35F3, MAP3K12, MED13L, PAX8, SPRYD3, ECE2, KIF17, CD40, ATP8B3, ATP12A, CARS1, RYR1, HAPLN4, COL16A1, SLC35G2, NCCRP1, SHANK1, GZMB, PRSS22, SPACA1, FIBIN, SCD, PRTFDC1, KLK7, PLEKHB1, MAL, TBX15, RHBDL3, HAND1, THBS2, GRB10, TEX14, KCNA1, ASIC3, FARP1, WSB1, TNIP2, ID3, KCNJ8, EDDM3A, ACVR1C, CDHR3, PAQR9, ALDH1A3, KANSL3, HOXA5, PRSS16, PPP1R2B, POU2AF3, HJV, TRNP1, ALCAM, ZNF777, ZNF385A, LCK, CRHR2, TOP2A, SCUBE3, CDK6, POU3F1, PLEK2, NAPSA, MKRN2, CLMN, LY6K, SPON2, SLC25A27, USP4, ZNF808, SIX3, PANX2, RHCG, ASPHD1, TAC4, ZDHHC22, CILP2, CIC, KRT84, UNCX, ZNF177, EPOP, RHOBTB1, IER2, GLB1L3, GPR52, TOB1, CABCOCO1, BDNF, ADAP1, PDLIM4, ACTN1, AGAP6, TAFA1, NDUFS6, PDP2, SSB, RASAL2, TMEM247, SGO1, HOXB3, TP73, WNT7A, ARMC3, PTPRF, CEBPD, SKAP1, TRAPPC5, EBF4, ZFP36L1, MCTP1, SPRY2, MMP10, APMAP, NOTO, DOC2A, MAPK8, KCNK9, FGF18, RAB11FIP5, TPBGL, C1orf105, NOL3, GLIPR1L2, LMNA, EGFR, GLIS3, LMF1, SYPL1, MOS, VWA5B1, INPP5A, UMOD, ACTA1, TCERG1L, BNIP5, ABHD12B, DTNB, SMARCD1, FOXI2, UTF1, CCSAP, OPCML, BTF3, RASL11B, ABT1, ZNF32, CMKLR1, TCL1B, RACGAP1, CHD5, GTPBP3, FOXL2NB, BARX2, UPK3A, OTULINL, TEX101, LONRF2, CKB, CD248, PAPOLA, KSR2, GLRX3, DRD3, PCDH1, RGS9, ROR1, PTPN18, RASAL3, MYO1C, SDK1, CYB561, TSHR, PI16, PF4V1, ZNF208, NEU1, SPTBN4, ITM2C, PPY, PIMREG, ABAT, GRID1, EPAS1, HNMT, FAM171A2, RGPD3, TRIML1, TEX35, AKAP10, ITGA2B, TMEM232, SIGIRR, RD3, ASIC4, NEUROD6, NDRG2, ATF3, GABRA5, PLAGL1, APTX, ZNF354A, SERPINC1, DNAJB1, CYRIA, GLTPD2, FAM184B, ZBTB20, GFRA4, KLK8, RNF182, MRPL3, NID2, NEURL1, AMOTL2, TTC8, MOCS1, AANAT, HOXA2, SIGLEC15, HNRNPL, PHF14, EPHA10, ATP4A, RSPH9, GJB2, BNC1, MX1, ACOXL, KIAA0408, RNF175, ANKRD29, HSPB1, TUBA1B, LRP1, CFHR4, SDC1, IMPACT, MAP3K7CL, DPYS, COX19, ANO4, FNIP1, CXXC1, ZBTB42, CYP1B1, C19orf81, MPP4, TRAPPC9, SHROOM1, PSEN2, SOD3, PRSS36, COL9A3, SLCO3A1, SUSD1, SEZ6, TRPM2, NGF, CHD6, CACNA1I, ZNF267, BIN2, ITGB4, STXBP5, HELZ, MYBPC1, SBK1, HAPSTR1, GON7, WDR24, DENND2D, KIT, RASD2, CUEDC1, SLC2A2, GATM, SBNO2, RPLP1, ELAC2, LOC102723475, CAMK1G, DAOA, PPFIA4, F7, BCL2L10, ADRA2A, SEC61G, SOAT1, ZACN, ADRB1, VWA3B, ALKBH6, HMSD, CR1L, TEX26, EFHD2, CLPSL1, PTCHD3, ST6GALNAC4, CREB3L1, CDKL4, TRIM10, CBLB, LGI3, SMARCD3, ASAP2, COL8A2, INSL3, PGAM2, PAQR7, SOX30, MANEAL, VWF, KCNF1, OS9, POU2AF2, GJA3, MCUR1, SLFN12L, HOOK1, CFAP69, CHAT, ZNF431, FAM91A1, PLEKHA2, PFDN5, NFIX, ST14, MEF2D, CPEB4, HSD17B3, PLK4, GDNF, C16orf78, ATG9B, COL14A1, KANK1, PLIN5, EFNA3, INSM1, MRAP2, ZNF814, NPTX2, SFRP2, EMP2, ROPN1, PLEC, TFEB, ICE1, PRSS56, KRT72, DACT1, KDM4C, ATP6V1E2, CPXM1, TGIF1, ARHGAP22, DEUP1, COLGALT1, CDC20, GJB3, PRSS41, TNS3, ILF2, CLK4, FNDC5, CLEC14A, PDE11A, MGARP, TRIM3, MLNR, CCDC78, WAPL, GPR151, PRKAR2A, SNX25, VPS37B, BBS12, WDR59, ARSG, SCOC, FHIP2A, TOB2, H2AZ1, ETV2, PRSS21, TNNC2, DUOXA2, BEST2, GALNT10, SLC51A, CYP46A1, ELMO1, CDH23, GOLGA5, DUOX1, BORCS6, SLC22A3, C5orf52, SLC2A13, KCNH3, JADE1, ARHGEF4, DDR1, FAM131C, SLC13A4, PARP4, DMKN, AK1, RASIP1, TAFA3, TEX19, ALX3, GFRA3, FGF3, HPF1, PRG3, AMN, ZNF281, PALM2AKAP2, FXYD7, RNF180, LYPD6, SEC14L4, TRAF3IP3, NRIP2, EML6, EML1, NXPH2, MCCC2, CMSS1, GSC, CCDC83, GATA2, TNK1, SERPINB8, ARAP3, FAM216B, CRYGN, FOXJ1, RBM46, RFPL2, GUCA2B, CDK2AP2, KAZALD1, GPR68, CCNO, TTC39C, CHD4, PSMB2, KCNA5, ACTC1, SNAPC2, ACTL9, ARSJ, CNTD1, THRA, SRMS, RGMA, ZNF184, PRR36, MRPL55, CD300LG, GSDME, STMN1, SNX9, COX4I2, PPP1R27, F2R, SHISA8, CERS3, CBARP, TUBA3E, BHMT2, CRTAC1, DMPK, HORMAD2, HACE1, TBX1, RP1, CHN2, FAM8A1, ETV3, NMRAL1, DCSTAMP, FNBP1L, PCNA, GNG12, TMEM72, INSIG1, PTGDS, SLC16A3, ZNF154, ESRP2, OSR2, HIF1A, SYNDIG1, PIP5KL1, ANKRD49, NEUROD2, MATN4, RLF, HSPBP1, KRAS, NEK2, C17orf58, GAL3ST2, BCAN, RAD54B, CHST1, TMEM181, TFG, ZNF273, IRX1, AGR3, CDKN1C, MIEF1, WNT10A, RBPJL, CXCR5, RBP4, ZNF274, FGFRL1, BIRC3, SLC52A3, VSIG10L, SLC11A1, BHMT, TBX2, CCDC89, CREBBP, SESN2, SLAIN2, REST, ZNF418, ATP1A1, ACOT12, CNP, MYH14, WNT7B, CXXC5, BAHD1, GPR84, PDZD7, COTL1, CLSTN1, ARHGAP40, CST6, PRR11, ANKRD33, ACKR3, IVD, PSMA1, AMZ1, IZUMO1, PEX5L, CDK14, IER5L, ACTR3B, NRROS, LYPD3, PPP1R36, MGAT1, CYSTM1, CTNNBL1, RNPS1, CD53, SPRTN, ERG28, LHFPL2, ZNF644, CFAP157, ADAMTSL5, NTN3, STOX2, TIPE3, TMEM190, TMEM225B, MRPS25
